Paper: PMC12020095 (part 1 of 4)
Source: Rummagene, which extracts columns of genes from supplementary tables. Genes are given as human symbols even where the study used another organism, and not in the table's order.

Column: 12931_2025_3238_MOESM1_ESM.xlsx-Supplementary_Data_1-Unnamed_3
Genes (726): TRIM42, CD300LB, SLC2A4, SIGLEC5, CDON, FADS6, BNC2, FFAR2, PCDHGC5, IL1RAPL2, EBF1, HSPB9, IAPP, MSI1, SMAD1, UBQLN3, MXRA8, PRPH2, HEPACAM, KRTAP12-1, CT47A11, S100Z, IFNL2, TSHZ2, BMP8A, FPR1, SLC38A11, DCST2, SRRM3, MMP17, TIMP1, FRRS1L, FCN1, TUBB2B, SLC4A3, APOD, PCSK5, MOXD1, PLCD4, NXNL1, RPL3L, NLGN1, CCDC80, TMEM151A, GSC, PPP6R1, GXYLT2, PTGIS, OR5V1, FMOD, RLBP1, PLVAP, VWCE, SLC34A1, MTCP1, CNOT4, OR10H1, HOXD10, ADAM23, CEACAM8, ACP4, CPN1, AMBN, RGL4, RBP5, ZNF566, KCTD4, RBP7, RIN3, CRHR2, ELOVL4, DOCK3, TMEM154, FAM131C, BARX1, ADGRA2, KRTAP2-1, AOX1, RELN, GDF6, ZNF660, MAS1L, LDLRAD4, MAGEB2, C3, ANGPT2, MGAM, MAGEA6, C5orf58, CACTIN, PLTP, POU3F4, SERPINF1, B4GALT2, PARD6G, PROX1, EGFLAM, FAM178B, DCT, CCND2, COL14A1, TPD52L1, GAS7, ABCB1, GREM1, PDGFRL, OAF, XCR1, RIPOR2, ITGBL1, LILRA1, ITGA9, C21orf58, CYP21A2, RAB3IL1, MMP11, TBX18, NT5E, CARNS1, ZMAT4, FKBP10, L3MBTL4, FSTL1, GRM5, ZAN, TMEM229A, DPYSL4, AMPD2, ZNF791, UCMA, BEST2, GREB1, CLIP3, MFAP2, SNTG2, SPRR1B, EPHA3, LY6G6C, TAS2R60, ISLR, CIMAP2, CILP, ADAM8, DNAJC5G, MT3, UPK1A, GML, SYCP1, S100A12, CEMIP, MN1, LFNG, CTSK, PEX26, CXCR1, GPR119, BICRA, OSR2, OR2H1, CDSN, CACNG7, KCTD8, IGFBP4, CFP, ACTL6B, IGFBP7, EPHB1, HTR3A, FRZB, GDF11, PCDHGA7, PENK, ACAN, ATXN7L2, UGT3A1, SERPINA5, GNG8, ALG1, OR1D2, CEACAM1, CHST8, NPFFR2, OTUD6A, MYRIP, GAST, PDE1A, LILRA3, SLC25A21, FAM43B, CHST13, KAZALD1, OR10H2, OR10P1, IL17RD, CEACAM20, SCN3A, GRPR, KCNN3, DIO2, CDA, SMO, CD4, TENM4, TUBB4A, AADACL2, CCL26, F2RL2, BHMT2, CNTNAP5, ZNF2, ZNF843, CRACR2B, MEIS3, SNAI2, AVP, AGT, GLIS1, PODN, C1QTNF3, COL6A2, CTRB2, GPX8, HRC, OR5L2, C7, LCE1D, RAVER1, MPO, FLRT2, AHSG, AMH, GLT8D2, ESR1, BGN, OLFM1, GLT1D1, OIT3, ZBTB18, AK4, STK32B, FOXB1, OSR1, SLC17A7, IGF2, RTBDN, SPOCK1, FBRSL1, KNG1, OLFM4, PCOLCE, PCDH19, SULT1B1, MRGPRE, CDH22, SYNGR1, IGFBP5, CST2, H2AC6, EMX1, SLN, COL9A1, VWA7, S100A7, OR5H1, DUSP15, DEFA4, KCNMB1, OLFML2B, GLI2, PLA2G2A, OR3A3, PODNL1, PLEKHA4, FMO1, BPI, BEND6, NRXN2, ANKRD33, EBF2, FKBP7, ALPP, NCR2, KDELR3, GLP2R, P4HA3, GAMT, SLC25A47, CRABP2, TGFB3, CDH23, PROCR, OR11A1, ADAMTS7, SUGCT, SPON1, CNIH2, ITGA11, UCP3, SOX30, ZSCAN1, KRTAP2-4, ALDH1A3, VAMP1, VASH2, GABRD, BPIFB2, LRRN2, NKX2-3, SHISA7, PTGER3, ADAM33, MGARP, NLGN3, PAMR1, GCA, INHBE, CALHM1, CST1, STAR, BHLHE22, COMP, MISP3, LRRC4C, RASGRF2, PRRX2, INS, GAS1, CPXM2, ACER1, TNFRSF1B, PAX4, XKRX, TRABD2B, PCSK1, PDGFD, FHL2, ADRA2A, PADI4, DEPTOR, TBX10, IGF1, CCR3, AKAP10, C6orf15, TNC, UTS2R, ZFHX4, IL36B, SYNDIG1, PKD1L2, GALNT16, PHYHIP, IZUMO1R, KRT9, COL8A1, EPHA8, CPXM1, DOK5, HOXD3, SULT1A4, ROR2, OR5F1, NKAIN2, HEPH, SYNGR3, PTH2, TBATA, COLEC11, PRDM8, HAP1, AMN, COL15A1, ACBD4, DGAT2, SNCB, MAST1, SYT3, FOXH1, NGFR, PTGER1, OR10A2, PTPRN, RIPOR1, SSX2, OR4C15, PHF24, CFHR3, NCAM1, NHERF4, CA9, LOX, KRTAP11-1, KRTAP1-3, SMOC1, PBLD, LRP3, ADGRG3, CFAP107, COL5A2, MMP25, OR1S2, RARA, RHBDL1, CDK5R2, TSPAN10, PGLYRP1, SIM1, TM6SF2, CFAP97D1, SLC10A7, MGP, MYO3A, TAAR5, OR2A25, ECM1, ITLN1, COPZ2, IL17A, CAPN6, SCARA5, VIPR2, KCNK9, OR2B2, GALR3, LYPD3, UBE2E1, CACNA1G, ADAMTSL5, SULF2, IGFBP3, CALB2, CHRDL2, SHH, MMP23B, FBLN2, ISM1, AHNAK2, CSHL1, CSN1S1, GIPC3, KRT85, STAB2, H4C4, OR10A5, GALNT15, SCN1B, OR4A15, GPR32, CCL24, HRG, SPRY1, P2RY4, EPCIP, CLMP, KRTAP4-12, CLDN6, CIDEA, APCS, TREML2, DBN1, RCN3, CYP4A11, GRK1, COL10A1, RGMA, GSX1, ACTL7A, RETNLB, ALDH1A2, ADCYAP1R1, ASIC2, NID2, PANX2, ARMH4, SSTR3, RTP1, PDE2A, TNNI1, KCND1, TEX13B, S100A9, TPST1, ISLR2, DLG4, PAPLN, MUC15, ABCG4, BNC1, GALNT9, HCRTR1, OR10A4, KLK2, ZIC4, OPN1SW, HMX2, STIM2, KCND2, LILRA5, HMGB4, ZRANB3, GPR78, TM4SF18, OR6K2, RUNDC3A, ASGR2, ZNF385D, APOBEC3A, MNDA, SCG2, GIPR, AGBL3, NPB, CSH2, GABRG2, TSC22D4, DCLK1, NMNAT2, LINGO1, EBF3, MAMSTR, H2AC1, GP1BA, DAB1, IGDCC4, MIER3, COL18A1, IQSEC2, AEBP1, LGALS12, ZDHHC18, SCARA3, MEX3D, COL3A1, FN1, COL16A1, ALDH1B1, CACNG3, CLCNKB, TSPEAR, WT1, SLC14A2, SRPX, NR5A2, ACTN3, SCP2, MATN2, EVX1, SYT4, TSPAN16, KRTAP13-4, PRB3, EN2, SPRN, LHFPL5, PRR36, ADAMTS16, RGS4, LOXL2, FGF1, VAT1L, TRO, STRN, WDR93, COL5A1, CACNA1F, APOBEC3B, CCT8L2, CLMB, FNDC1, GPX7, FBLN7, FTMT, SPSB4, RGS18, SEZ6, SLC10A1, CA7, MXRA5, CHAT, ZNF45, HSPA12A, C1R, SLC16A2, WFDC3, DNHD1, TUBA3D, KRT32, TFR2, GPRC5B, TUBB3, MAGEL2, C12orf56, ACTRT2, OTOF, FXYD7, NPC1L1, NFE2, PRR21, EXTL1, VNN2, RUNDC3B, DPEP1, IGFBP6, MUC6, HPSE2, HRH2, OR4X2, SPON2, NPTX2, NTSR1, NALF1, SCRG1, GDNF, ASTN1, IL16, ALOXE3, EPHX3, FUBP3, TNK2, HOXD8, CREB3L1, RARRES1, TAAR2, CHRD, LRFN5, PLXDC1, LCE3D, CCDC177, TMEM252, CTHRC1, EMX2, FBXO31, NTRK2, CMTM2, PCSK1N, TNFRSF10C, LCE1C, CASKIN1, S100A8, OGFR, RAX2, RET, PFKL, VIT, LAMP5, CBARP, OXT, P2RX3, CROT, RXFP4, SULF1, GLI1, MUC2, OR10J5, KIAA1755, SFRP2, SPTBN4, LRRC15, LCE1A, CDH2, MYH14, FN3K, KCNQ3, HTR2A, TMEM71, GPR150, DYNC1I1, SLC22A23, ZNF488, TMEM95, ADGRE3, SMOC2, WDTC1, INA, SYT2, PDIA2, PROK2, TRPM5, CYTL1, SH3PXD2A, GABRA3, HS3ST3A1, MEOX1, ZNF469, PRG3, RSPO3, SCARF2, RASGRP4, S100A5, SFRP1, ADH4, SV2B, HTRA3, TRPV5, ST8SIA3, DEFA3, GPR173, GPR3, DLG2, ZNF205, HOXD9, BHLHE23, C1S, MAFA, FBLIM1, PSORS1C2, SERPINE2, COL1A2, NHLRC2, CAPN11, STEAP1, FBLN1, OR5A1, KIF7, OR6M1, ALDH8A1, BOC, ZBTB6, SPRR3, KLHL14, TM4SF5, SHISAL1, RBMY1B, SLC38A3, ZNF160, SYNGR4

Column: 12931_2025_3238_MOESM1_ESM.xlsx-Supplementary_Data_2-Supplemental_Data_2_Gene_modules_significantly_associated_with_COPD_and_lung_function_in_GSE76925
Genes (1436): EDNRA, SH3PXD2B, MTFP1, REM1, ZEB1, ULK4, SLC35F2, KNSTRN, NMB, TPRN, ZNF836, HIPK3, ERO1B, RHBDL3, NLRP8, F8A2, CD209, B4GALT1, ITPRIP, RXFP1, MFAP3, ZNF563, PRF1, KCNJ2, MTHFSD, THNSL2, GBP1, CLEC5A, TAGLN, WDR53, PCYOX1, ZNF350, DMBT1, UACA, SMPD2, N4BP2, DENND1C, JDP2, DBNDD1, PDK2, EXO5, NUSAP1, KCNMB4, KIF18B, SQLE, SH2D2A, CD1A, DPAGT1, GGACT, MPZL1, GSDMC, BCL6B, TIMP1, GAP43, ATP10B, NARF, RNF19A, EPB41, LMOD3, OR52I1, OXCT2, TMPRSS11B, SLC6A14, CST6, PRKD2, NR1H3, CELSR2, WT1, TBC1D31, PTCD2, OTUD7B, PLXNC1, PIP5K1A, STEAP2, AKT1S1, HOGA1, CAV2, CORIN, SMIM20, SLC9A2, JAG1, FRAT1, OR12D3, HNRNPL, EGR1, PKLR, TIGD2, LIME1, DKK3, FGF9, ZNF285, ARHGEF37, PRICKLE1, UQCC6, OAZ2, ALDH1L2, PDPK1, AAK1, IGSF21, RELA, GPRC5B, ZCCHC12, VOPP1, PLPP7, CCN5, CD8A, ANKRD33, MOCOS, TMEM35A, ZNF223, HAND1, CCDC8, CDC42SE2, PLCB4, AVL9, HRCT1, IFT81, INTS4, FAM167B, CDKN2D, SOST, SLAIN1, GLIPR1, ZNF429, PID1, MAG, FGFR1, PTN, ABCC9, DYNAP, P3H4, SLC22A6, PCDH18, AEBP1, CD200R1, BCL11A, SLC16A9, SFMBT2, TMEM145, UBL7, ZNF432, STARD4, FEM1B, RPS7, CARD6, VEGFC, TNFSF12-TNFSF13, SERTAD1, AQP11, FAM89A, CGAS, KIAA0825, COL6A6, PLA2G5, C4B, ANKRD36, PICALM, CD2AP, LRRC8D, HOXD1, PKDCC, RPP14, ELAPOR2, ASRGL1, CCNJL, CELA1, IFT46, ATP6V1E2, HSD17B7, ATP8B1, HNRNPA1, SATB2, BBS4, TMEM106A, ABCA5, DISP2, MCHR2, RAX2, ERRFI1, RIN1, SPTLC3, TRAPPC9, KIR2DS5, CROT, RNF180, LMBR1L, PXYLP1, ERVW-1, MELK, C4orf36, SERINC2, ZMAT5, CXCR6, ASPG, CASP7, SLC10A4, TOP2A, RASL11B, SP9, TNFSF8, POGZ, CRABP2, H4C8, EEA1, ARPC1B, PKP1, ISL1, DSG2, CHN2, ZFP36, SLC6A6, ZNF639, DIS3L2, ECSCR, SFMBT1, OR52B6, SYNJ2, TMEM260, NCS1, TPD52L1, GTF2E1, NUDCD3, TNFRSF4, HBA1, PHACTR2, SDCCAG8, POLL, SPATA6, NTRK2, TCL1B, OR2T12, MGLL, GPR137C, MYL4, CCM2, LPAR4, ETV2, SNCA, HYKK, CHAF1B, NHERF2, PATE1, MCCC2, DCK, TWNK, GPX8, FAM180B, LMTK2, GNG2, PRXL2B, HPCAL1, CLEC4D, NTN3, ZC3H12B, MAVS, ZNF441, WDR46, DTX3L, ESPNL, ZNF121, IL15RA, CLEC4E, CEACAM5, KLRG1, SLC22A15, PDGFRA, ZDHHC15, FAM43B, TIMM17A, ZNF776, FEV, TTF2, ZNF317, IGF2BP1, KLHDC1, ANKRD36C, RMND5A, SNAP25, ELAC2, CATSPER2, ZSWIM7, SCEL, SYDE1, ENPP6, ATRIP, RIPK4, ELOVL4, TCP10L, EPHA4, SCAF1, TUFT1, SH3BP2, ABHD3, ANKRD54, COG7, FYTTD1, COXFA4L3, ZNF786, KIAA0040, IL17RD, CDIN1, PGPEP1, GUF1, JUN, MSRB3, ABCA7, DUSP8, EGLN1, RINL, DLGAP5, IRAK4, STAG3, PGM5, TNFRSF8, HIGD1B, SOX15, PELP1, SFTPA2, DONSON, LINGO1, UXS1, CEACAM8, MUC21, ZNF324B, CYP2C18, RASD1, DNAH6, HYAL2, ZNF623, P2RY13, HYPK, PCSK1N, CRYAB, BBS12, CA1, SGSM3, ZNF738, ASCL2, LPAR6, LAT, RPP25, MLYCD, VIPR2, LURAP1L, MMP12, TMSB4X, MRC1, IL11, WDR97, FGD4, PEAR1, OPHN1, GEMIN5, TBCC, BCAS4, C4BPA, TUBB2B, REST, C1orf53, CEP170, ORM2, SHKBP1, SMPDL3B, SHLD2, ZNF217, GOLGA2, GJC2, TRIM51, BBX, A4GALT, MT1H, FGG, RSKR, MAF, SLC36A1, ETV7, SLC19A3, IGFALS, GPANK1, CDCA7L, CHRDL2, PLAC9, CCL21, WNT11, PSMG3, TRIP10, FCGR2B, RAP2B, NLRP5, QRFPR, PROCA1, MGAM2, ARF4, FOSB, MYZAP, ZNF397, ARPC3, SMN1, ENAH, ZDHHC13, CYTIP, H2BW2, YLPM1, BST1, HTR2B, KCNC4, UFD1, FADS3, PARD6A, AMOTL2, KCNE3, SLC2A9, CYGB, IFIT5, KCNJ15, NAGA, SLC9A4, COL13A1, RPSA2, SLC44A3, HEXA, FBXL7, KIRREL1, MUSTN1, DPT, SPINT3, FITM1, DDIT4L, APOA1, CD22, CHPF, ICOSLG, RBP2, ADGRE3, FNBP1L, HBM, CD163L1, KIF14, SNX15, GPBAR1, CCL24, SUPT7L, CBX5, ACTN2, PROK1, LAX1, C3orf22, NR2C2, HSPA1B, DCANP1, PLCXD3, SF3B3, ACOT1, ZNF524, ARHGAP5, SOAT1, MZB1, EHF, ZNF784, RARRES2, CHODL, OGG1, IL12A, CERS4, SLC35D4, RPS23, QPCT, EBAG9, SPDL1, ALG10, HSPG2, STAB1, CDON, TMEM129, OTC, CPLANE2, ADORA3, KIF5C, SHROOM4, ENPP3, PEX10, POP1, LDLRAD4, PLAT, C1QTNF7, BAG1, TWIST1, SYBU, USP42, NAP1L2, PGLYRP4, SEC14L1, ZNF205, CCL17, ZNF821, P4HA2, IL18BP, SPOCK1, RGS10, THY1, TYMS, ZNF77, SLC25A48, ALDH1A2, KLRC1, RTN4RL1, ST6GALNAC6, NLN, FHL1, KCNK12, DMPK, TMEM169, PDE6B, ARMH1, MEIS2, USP1, FNDC1, STUM, CHL1, KLF10, PGBD3, ZNF577, DUSP16, MCC, KCNK3, TTC9, OAS2, GALNT2, ACD, RCAN3, KRTAP10-1, MAGOHB, MYO5A, TMX3, HACD1, MYOZ1, TUBB3, LEPR, PACRGL, FCGR3A, SURF2, CCDC70, RPL22L1, INPP5F, CRCT1, KIAA0408, IL10, HEXD, TIGIT, MCCD1, WNT5A, PTCHD1, CCNT1, ZFP37, WDR25, DRAM2, TBC1D1, TRIL, CAMK2N1, INMT, SACK1C, FILIP1, IL2RA, NLGN4X, F2RL1, AHNAK2, DNAJC16, XK, OCA2, DNAJC3, CTU1, HLA-DRB3, SSUH2, GOLGA6L7, CHMP3, COL6A5, VPS37D, GLRB, TMEM156, C12orf60, TEF, IL33, ITSN1, HDAC11, STS, PGAP4, OPRK1, ALG1, LRRFIP1, ADCYAP1, HNRNPF, IGSF3, BRSK2, FAM13C, ALAS2, NCKAP1L, ARRDC3, ZNF883, MISO1, HAGHL, PLS1, CDKN1C, PLIN2, TRAPPC2B, BMAL1, HSFX1, GATA5, PEMT, SNRPD3, TREML1, DUSP19, OXER1, STRIP2, LGALS2, AKR1C2, RNF6, SLC6A1, ST3GAL3, MPP2, STK32C, EIF2AK4, SCNN1D, ZNF716, RRS1, ATAD3A, FADS1, PCDHB13, CBFA2T3, USP30, CTSG, FCRLB, TLNRD1, PLEKHG1, ITGA10, KANK1, KRT7, PNMA2, GALNT16, LEP, ELP4, CELA3A, UBFD1, MASTL, RIT1, ARSJ, PIGX, DCLRE1C, OSGIN1, DDI2, ILDR2, TARP, ALB, TMEM41A, ASB1, CCHCR1, RTP1, PTPN13, CRIP1, WEE1, MAGT1, MINK1, EXOC3L4, C1orf210, ADGRF1, ZNF385D, EPHB3, KIT, TTC36, STC1, MLKL, ULBP2, SLC6A20, CLTRN, METTL14, KHDC1, SPP1, CIAO3, MLLT11, REC8, PRC1, KCTD8, ALDH16A1, GSTM5, SEMA4C, MCMDC2, RGS17, ACKR4, STARD3NL, COL23A1, EDIL3, NBPF1, HOMER2, SMIM8, PRIMPOL, VGLL3, DBF4, PHGDH, CTSK, AMACR, USP27X, CLEC4M, FAM222A, SELENOM, MBD4, MAGED4B, MICAL2, MMACHC, NECAB1, PTGER1, SPNS3, RHOF, CA13, RGS18, RHEX, PCDHB4, C22orf39, CCDC125, IL20, NPIPB15, POFUT4, ZNF69, PTGDS, CLSTN2, SF3B1, ADGRG4, PROKR2, RMDN1, GPATCH2L, OTULINL, TNNT2, MTBP, ADORA1, LCAT, POLR2D, HARBI1, CLDN5, LIN9, TSPAN15, AGTR1, UHRF1, GPR3, LTA, NUDT19, FOXC1, BACE2, HBQ1, CISH, PANK3, LYRM9, GTF2H4, P2RY12, HMOX2, NQO2, IER2, MAP3K13, SPIN2B, MYCT1, CKAP2L, LOC728743, KIF3C, UNC5A, SEC14L5, CELF2, RNF215, AKNAD1, C3orf38, SAMD10, FBLN5, SIT1, ZNF860, ACTRT3, MID1IP1, CCN4, KRT8, F10, TGFA, CPSF6, KIF15, BTG2, SGCA, CLCN5, TDRD1, ADH1A, C9orf40, AGR2, GUCA2A, GPATCH3, HAUS2, LGALSL, C19orf33, H2AX, GATM, HPS3, XAGE1A, NFAT5, PRELP, IL18, B3GNT8, SIGLEC12, TRMT10A, SLC25A36, ZNF600, RND2, ENTPD7, NPEPPS, BAAT, HBD, C6orf141, MAML1, FAM178B, POLQ, PUS10, CACNB2, MAP1B, TRIM52, GRM8, KLRC2, NRK, SGK1, SIPA1, NDC1, SLFN12, PSKH1, TMEM242, HOOK1, MOB2, ZNF771, WBP1L, NDRG2, NCAPG2, TOM1L1, SSTR2, RPL39L, TINAGL1, ZNF652, KCNH4, DBN1, CEACAM21, ABLIM3, PATE2, AQP3, FOS, DPH3, RRP7A, SMTNL2, CYP1A2, SLFN5, ZNF326, TRMU, TXNDC5, TMEM52B, KLK5, FGF18, DPP6, TPRG1, XTBD1, NUBPL, MTNAP1, FN1, RTN4R, KIF23, DMKN, CT45A3, FHL3, CYP3A5, KANK4, ABHD5, SIDT1, PRKCB, SKAP1, NEUROG2, ZNF14, DUSP26, CCDC28B, SLC25A18, SAMHD1, MS4A6A, EPHB1, PNRC1, EZH2, RBP5, NFKBID, TSC22D3, HRK, CEMIP, MYORG, USP12, CELF1, NDP, PLA1A, CMKLR2, SERPIND1, MGST1, TRAPPC6A, RABL3, LRRC15, TMEM273, PIMREG, PGBD2, SOX7, USP43, NXPE3, NR4A3, SESTD1, MRPS14, SLC5A8, TMEM130, RDH5, PLEKHA4, GPRC5A, FAM162B, ZNF761, FREM1, TXNRD1, CIDEB, TAF1, PSTPIP1, ZBTB10, ZNF793, HOXB8, PTH2R, IVD, OSTM1, TNFSF14, GALNT6, PTPN7, ATP8B4, RCN3, PER3, MRPS35, HERPUD1, RPS26, CCER2, VAV2, TAF12, SUSD5, KCTD7, ITGB3, SPCS3, CER1, TMEM61, DMC1, ZNF346, FAM43A, DNPH1, CTAGE9, IRS2, PTGFRN, PNPT1, ETNK2, KCNA4, KIR2DL4, ST8SIA6, TOR1B, WIF1, FGFBP2, VWC2, ZSCAN5A, RNASE4, ENTPD1, EPHA1, SHB, MAP10, PAFAH1B2, LAMP3, CRNKL1, HOXC4, XRCC3, KCNJ14, GPX7, THOC3, CEND1, ZNF486, CTNNAL1, AURKB, TRMT61A, SETD4, FBXL16, TMEM163, DMRTA1, TPPP, SPATA31A1, ANOS1, IL1RAPL1, TBX5, UTP18, RAB13, PGM3, SPRY1, ITGA8, FAM135A, BUB1, INSIG1, SMAP2, WFDC1, PIP5KL1, RCBTB1, LAPTM4B, ECE1, ANKRD22, GALNT3, RUNX2, MYRFL, TCHH, CAPN6, KCNF1, ACKR2, MAT2B, PGF, CENPU, ZNF282, LYPD2, ACKR1, TBX4, P3H3, RHOD, ZCWPW2, SRSF10, KCNB1, TUBB1, CR1, PEG3, A4GNT, P2RY1, HBG2, PHEX, ESR1, BTBD8, SLC45A3, PPP6R1, MT1X, PRKG2, PDIK1L, RNASE6, PREB, MMEL1, TMEM176B, SLC60A1, SIGLEC11, GDF11, USP19, OR1J1, GFM2, TMC6, ADK, DDX51, ATP2C1, GSTO2, PLIN5, TBL3, MAP3K21, ALG14, TCF21, TMEM37, ALPP, PTPRN2, VEGFD, ANKRD44, INSYN2A, GPR101, CXCL5, ITGA7, FXYD1, PBRM1, VPS13B, KRABD5, FASTKD3, DENR, ITPKA, DDX28, ANLN, KDM4B, BEX1, LIMK2, HAS1, NCAPG, CCDC186, TMIE, HNRNPU, UPK3BL1, JUNB, PHACTR3, SFRP4, ERCC2, TSR3, DUSP6, HAUS1, SLC7A4, RHBDL2, KIF26A, NCF2, SAMD11, LIPG, OTP, AMFR, TLE2, PTPRR, MERTK, SPDYE1, IL6R, HLA-DRB5, APOL4, TRIM37, KDELR3, TNFRSF10A, EXOC3L1, MBTD1, LRRK2, FOXQ1, MDM4, ZNF654, SLC35G1, IRAK1BP1, TNIK, DDX54, SSX2IP, PCDHB12, GPR176, TXN2, DUSP10, TBC1D23, USF1, RFTN2, GFRA2, RFESD, CDC45, ZNF737, TMEM117, ZNF20, RANBP3L, TCEAL2, OSTCP2, TNNI2, ANXA8L1, NIPAL1, ZNF655, ZNF782, NBEAL2, KCNK5, SPATA20, TIGAR, GOLGA8B, VWDE, ZSCAN12, LARS2, RASA2, TAF15, SLC2A6, MYOF, HPSE, CMKLR1, MDM2, SLC39A6, SLC25A40, PMM1, ZNF775, ZNF566, SPC24, TES, BLZF1, NPTX2, JPH2, LRRC75A, CCL23, ACOT13, METRN, ADIPOQ, NRAS, USP49, GINS2, NRM, C16orf89, FAM90A22, NUP58, FKBP5, SPOUT1, GLCCI1, HSPB3, RPL8, CTAGE15, KIR3DL2, ZNF616, MINDY4, VSNL1, PLA2G2A, MPZL2, MRPS25, FLNC, FZD1, LAG3, BIRC5, DENND5B, RNF125, CLOCK, PXN, COX11, MFSD11, PLA2G2D, PGGT1B, ACTRT1, TGM1, SETD9, GASK1B, CNTNAP2, ATP5MC3, HP, ZFYVE9, NID1, SNX25, HP1BP3, LURAP1, SLC45A1, TM4SF18, TESC, RHOH, HSPA6, HSD11B1, FBXO22, MEX3D, TBC1D10C, WNT10A, WDR20, TCF7L2, BRAF, SSH1, RRP1, PTGR2, TSLIG3C, PPP1R14A, IFI6, ATP8A2, ZNF543, ORM1, SLC25A37, TVP23C, RAB11B, EID3, TKTL1, PDK3, NXNL1, RBL1, MIA, STX11, ZNRF3, LDB3, CHRNE, PLPPR1, GET3, DNAJC17, WNT5B, RCVRN, APOBEC3B, KDELR2, UFSP1, S100A3, ARL17A, PPARGC1B, CST5, MYO3B, NUTM2E, CHEK1, TTC39B, CDH13, KLHDC10, DCP1B, COA8, CD36, PXDC1, NRIP2, TRNP1, ASGR1, FBN3, GGTLC3, ASPM, RTN2, NNAT, RAB11FIP5, TXNDC16, FBXO9, TAF13, ZNF804A, SEPTIN8, HBG1, COMTD1, MGAT4D, SOX9, NTM, P2RY6, CHI3L1, PCDHB9, ATP7A, MIMS1, CSF2, TMEM132D, GEMIN7, ZNF286A, IGFL3, IYD, HSD17B2, DNAJC5B, CEP295, SLC5A9, ZFP42, SFRP5, THBS3, MEST, CHRNA3, FAM89B, GTF2IRD2, NUAK1, CXCL3, ZNF785, AMIGO1, AFF3, MEIS3, THBD, PRKACB, PCDHA1, ZNF597, COQ8B, PCBP3, RHEBL1, PFN4, SMCHD1, OR2A14, RCCD1, POU6F1, PIK3C2A, CENPL, EEF1AKMT4, BAGE3, SH2D1B, SGO2, PATE3, NCEH1, THSD4, TNNC1, B3GNT3, MBTPS2, PLEKHF2, UTS2B, CEP43, MN1, RPGR, RPL29, RWDD3, CLEC7A, VARS2, ATP5MK, GAB1, ZNF730, SERPING1, PPFIBP1, HLA-DRB4, TMEM186, MYBPC3, CINP, GPR35, HACD4, EID2B, MTMR12, FAM3C, PPP1R3D, PLD6, PTGES3L-AARSD1, GOLGA8A, DDX6, WDPCP, FUT4, BCAT1, EZH1, PPIAL4G, CLEC20A, DDX27, CHST10, RGPD1, KCTD11, TESK2, BUB1B, ELANE, ANXA10, CDC42EP1, PECR, ABHD17C, RRAS2, TMEM121B, ANKRD30B, PIP5K1B, SRGN, LGR4, MCMBP, CYB5R2, PHC3, MFGE8, CENPN, SRM, SOX17, GALNT5, BSPRY, UCK2, CDKN3, CNR1, IL15, ASH1L, BASP1, SC5D, MAP1LC3C, CXCL12, TIMP4, CEP55, FAM170B, NMNAT2, EXPH5, UBE2C, ZNF823, LYPD6, KCTD10, HLA-DQB1, SMIM3, HYLS1, TESPA1, PLXNA4, ABCG2, SLC13A4, TSPAN4, MCRIP2, CXCR4, STIMATE, ALKBH8, NXPH3, CDC7, KCNE5, SELL, KCNB2, PARD3, CYP26B1

Column: 12931_2025_3238_MOESM1_ESM.xlsx-Supplementary_Data_3-Supplemental_Data_3_List_of_DEGs_in_GSE47460_and_GSE76925
Genes (1683): NXF3, HOPX, COL14A1, ANGPTL1, C7, AQP4, NABP1, SPRR1A, RASL10A, EMX1, BCL2, L3MBTL4, PGC, SULT1A2, PRKCZ, CELF4, FTHL17, SLC16A12, ZDHHC11, PRICKLE2, SLC4A1, C21orf58, KLHL27, AVPR2, SRM, DAPL1, FCN1, PPP1R26, AGER, PKDCC, SYCP3, LY86, ADARB2, PRSS35, TCAP, EDN1, GPM6A, MMP9, SLIT2, ALS2CL, RGMA, PCDH10, OR10H2, G0S2, NXF2, DUSP5, ALDH3B1, SAMSN1, C4B, HMOX1, ZNF680, SYNGR4, SMOX, CCDC85A, RPS4Y1, CPXM2, TACSTD2, SNRPC, VNN2, MAN2B1, CCDC68, LMTK1, SYNGR1, SERTM1, NTRK1, TMEM176B, KDELR2, SHROOM2, CNR2, C3orf52, MS4A6E, EVA1A, LRRC38, SLC7A5, TMEM176A, ZNF608, KLHDC7B, CHL1, GAS7, CNNM4, LUM, NMB, LMCD1, PNPLA3, SLC60A1, BEND6, BMPER, CDCA7, PRPSAP1, EPB41L2, STK26, NLGN1, MISP, KLK1, PLXNA2, SLC16A5, HPCAL1, PTPN6, RECQL, PCDHGB1, KLK11, SLC7A1, GBGT1, NGFR, RNASE3, GPR84, ZSCAN31, ASMT, ASB9, CLEC3B, RASEF, ACSL4, ZNF114, LIF, SLC25A40, HMGA1, EXPH5, GPR34, ST13, SAA1, GLIS1, HLA-DOB, CA5B, ANGPT2, NRAP, SPCS3, AMOTL1, IGFALS, CXCL12, ROR2, C1orf116, TGFBR3, CAVIN2, RXFP1, SNX8, SLC10A7, PAPSS2, BCAT1, WT1, EPB41L5, TNNI3, GRHL2, OAF, PTPN7, ACVRL1, LNX2, FDCSP, ZNF454, SLC7A10, INPP1, PLEKHH2, XKR6, LIFR, CALHM5, EZR, WIPF1, PEG10, HCAR3, CYB561, PCYOX1, PRX, SERPINE2, CCM2L, VEGFA, SH3RF1, FNDC4, VEPH1, PRDM5, PCDHGA3, ARHGEF25, RIPK4, PTGDR2, SPINK2, COX4I2, DUSP26, NMUR2, MAGEL2, ST6GALNAC2, GALNT5, SPATC1L, MRAP, PTPN22, RELT, SGMS2, CHI3L2, PTPRB, MRO, CRIM1, FAM178B, CPAMD8, TSPAN2, FARP1, PLB1, SIGLEC15, FKBP11, CRYBB1, NSG2, CDC42, LIPC, FFAR2, KCNK1, EFNB2, SMYD3, OR11A1, PPP1R9A, PLAU, CRIP2, ARHGEF26, MAGEB2, HS3ST3A1, RGS9, PAWR, SHANK2, MUC15, SIRPG, SYT13, HOXB5, CLEC4A, MATN3, PRXL2A, PNMT, SMAP2, TIMP4, RASL10B, TMEM135, NAV3, GPM6B, CD28, MOXD1, LRRN3, SIGLEC8, NEK6, NKAIN4, SERPINB2, LIPA, RGS17, EAF2, RSAD2, CDHR3, RETREG1, MUC2, CAB39L, SPON1, ZNF843, VCAN, EDA, IGDCC4, GMPPB, ACTN3, EPCAM, DUSP8, ARAP3, SEPTIN1, SULF1, AP3B2, STXBP6, TNFSF10, CXCL13, FBXO41, HYCC1, ATP6V0D2, IER3, GFRA3, CYP19A1, CORIN, MTHFD2, TRIM27, FZD4, FCRL2, SLC1A1, HRK, AIFM3, PAQR8, SBSPON, VWA1, ESM1, ITLN2, ASGR2, FCGR2A, DPEP1, BCL2A1, ETV5, SEMA4G, ODAM, CAV2, P3H2, E2F1, PER2, ACKR1, SLC30A4, ASCL1, MYOZ3, FRMD1, PTPN5, FZD1, ABCG4, IL22RA1, COPZ2, ATP2B4, FOLR1, PRRG4, FOXF1, TMEM125, SPNS2, CDKL1, ASPNAT, SPRING1, IL37, CPA6, PZP, SLC18B1, CYTIP, E2F3, DIRAS1, SLITRK2, NPHP1, SASH3, RBP5, CXCR5, UCHL1, S100A3, RHOBTB2, WFDC3, SPTA1, TMEM38B, KDELR3, GUCA2A, SMOC1, C1R, VIPR1, KCNS2, BCHE, SFXN2, LRATD1, EML1, ALK, SV2B, IYD, ATG9B, ZMAT3, ARHGEF35, HVCN1, ADAM8, STAB2, SRARP, SEC14L4, SLC5A9, CCDC116, BIRC7, DACH2, PCMTD1, SLITRK6, ERMP1, PAPLN, SNAI3, FBLN2, DISP1, PDGFC, PDGFRA, KRT222, IQCN, TMEM154, SYT17, SUSD2, CDH13, MAL2, BHMT2, SLC2A4, GALNT9, PFKL, COL4A3, HSPA12B, KMO, SLC38A10, FCGR2B, MMP25, ADD2, GPR132, STYK1, PAX4, DEPTOR, PLLP, MSC, TMEM151A, RP1, RASD2, DRD5, BEX1, SYT4, ZNF215, RXRG, PCSK1, IL23A, MIA2, OR2A4, CACNA2D2, SGK2, CTRB2, TENM2, GZMK, CTSS, FCRLB, S1PR1, CD19, ARHGAP9, SLC2A1, GBA3, LRFN5, KCNAB1, ADRB2, TRPC4, SLC5A4, CIB4, CHI3L1, CHRDL2, RIPOR2, ABCA4, TMEM74B, LRRTM4, NLGN4Y, MYO7A, RHBDL1, LRRC25, SESN2, HOXC8, NEDD4L, KRT85, CDON, CCBE1, LMNA, KCNK13, UXS1, JCHAIN, HBQ1, RAB25, TUFT1, ICAM2, RAMP2, RIMKLA, TJP2, TMEM44, CCDC177, TMEM130, CTHRC1, TUBB3, SLC45A3, MGAT2, CDH1, SLITRK4, FMO1, TMEM139, ATP8B4, FGG, ATOH8, CADPS, IL16, ADAMTS13, SLC5A1, CYP2A7, CLEC10A, MMP23B, TCEAL2, LDB2, TBX5, BFSP2, SAMD4A, CGNL1, NPR3, LRRN2, CRTAM, FGF12, YIF1B, SFTPC, TMEM229A, ECEL1, CACNA1D, CT45A5, S100A12, NFKBIE, BLNK, FAM20C, GPC6, CSF2, EGFLAM, KANK4, XAGE1A, AOAH, TGFB2, COL11A2, SLAIN1, SCG2, PVR, ARRDC2, PCBP3, DNAJC5B, GALNT14, ITM2A, CENPW, ZC2HC1C, SLAMF7, BLID, TIMP1, TBXAS1, ZP2, CCL3L3, P2RY10, PGM1, RALGPS1, SERPINF1, BID, FAM162B, LIPH, ENTREP1, SEC14L3, KRT6C, MMP11, TMPRSS6, STEAP1, DACH1, ESRP1, FYB2, DKK2, FOLR2, CAMK2A, SEC24D, PIK3R6, EVX1, KERA, ENPP1, H3C12, C1orf115, BLK, NFKBID, CD163L1, FUT7, ANKRD29, ZP3, GAB1, HPSE, CCNB3, AIRE, ESRP2, TMOD3, CCR7, CA4, S100A10, RNASE2, SCRG1, LILRA4, RASIP1, RAB33A, SLC46A3, SRRM3, LILRB5, ICAM3, CTTNBP2NL, SLC25A21, ZNF205, CD48, BCL11A, HP, SCN4B, PCP4, SLFNL1, CIT, SCNN1B, CDYL2, TSHZ2, PCDH11Y, SLC51B, SH3PXD2B, SLC3A1, NMU, CD180, PHACTR3, JPH3, CITED1, PPARGC1A, GNAZ, MYL1, RS1, CLDN14, SLC38A11, PARVG, CHRNB3, FRY, IL1B, PCDHAC2, CD55, ZNF682, QPRT, CTNND1, TENM3, NDNF, MADCAM1, NINJ2, CHST1, ZFYVE9, MPP3, RRAGD, SCAMP5, RTKN2, PROSER3, CABYR, IL13RA2, DPYSL3, CD79A, C20orf202, ACSBG2, NTF4, SRPX2, VPS37B, TLR8, KCNN4, RNASE6, DOK5, RPS19, CWH43, IL7R, COMP, C10orf67, CHST15, GPR18, MPEG1, B3GALNT1, PODNL1, PSAT1, ALPK2, FGF7, CD53, SFTA2, CTNND2, SCAI, FCER1A, S100A8, PALMD, TMEM158, WNT7A, MMD, FCRL5, ADGRB3, CRH, SLC25A18, LAMA3, NGF, ACKR4, DAPP1, MPO, IGF2BP1, LRRN4, DCLRE1B, TSPAN12, PLTP, SERPINA9, CYP2B6, TMEM26, TG, RFX2, RPRML, WNT1, RGS18, LAMC2, HRCT1, SFRP2, TMSB15A, RPS4Y2, SPRED2, COL8A2, RHEX, NR1H4, M1AP, RUBCNL, IKBKE, GPR15, CATSPER1, NKD1, MCTP1, NOS1AP, PDZD2, CLEC4G, S100B, PODN, OLFML2A, RAB3IL1, PPIF, CCK, TTLL6, CCL13, ITGAM, TNFRSF13B, TPSD1, GPR65, JDP2, DLL4, PNMA2, EIF4EBP1, PIP5K1B, TAF15, ICOS, DDR1, MEX3D, GLT1D1, PDE8B, BRINP1, CD8B, C1QTNF5, PCDHGA12, SHISA7, MYADM, GPIHBP1, DNAH17, DBP, IRAG2, KIF12, SSR4, AHRR, DTX1, ATP6V1B1, MYRF, PLAAT1, FBP2, ARFGEF3, KCNA4, TSPAN8, CKLF, ISLR2, PRR13, ADGRL2, GJB2, C3, UCK2, SEMA6D, ASIC1, ACTL6B, AXIN2, TAGAP, CHIT1, SIT1, CPA3, TM7SF3, AEBP1, KIF9, SLC16A10, MMP1, FTL, USP27X, CDKN3, SLC8A3, KCNG3, EHD3, TSPAN18, COL10A1, CD22, TMEM156, GSC, TNN, NOS2, ESYT3, CPXM1, ENDOV, EDNRB, SCARA3, KL, USP54, TMSB4Y, BST1, BPIFB2, RAB11FIP1, ADGRE2, TNFAIP1, KLHL14, CRACDL, VAV1, FSD1L, NPAS1, JSRP1, ERG, FRMD3, CR1, PITPNM2, SNX31, SULF2, TMCO2, EPS8L2, TNFSF13B, RHOF, C1orf210, TXK, EFNB1, C1orf198, TBX4, RDH10, CRMP1, KCTD4, HSD17B6, WNT10A, PECAM1, DOK6, PRDM16, BCL6B, HIF3A, DOK7, STAB1, OCA2, ANGPTL7, MXRA8, ABLIM1, CDH22, HDAC9, RAB42, BEX5, SPMIP11, KCNJ3, SHMT2, MZB1, KCNK15, DEF6, CSPP1, KDF1, CYP1B1, APC, CPNE5, GPA33, KRTAP2-4, EMP2, CPA4, LGALS12, KLC4, FAM133B, BDKRB1, EPB41L4B, ITGA11, ASPG, IGLL1, FAM167A, TIMP3, FABP6, CYP4F8, TRPM2, STARD9, AGTR2, CDX1, CCDC80, ALOX5AP, EGR2, EYA2, TES, MNDA, NRXN2, QPCT, FABP3, MARVELD3, GJB7, TNF, SEC22B, ERBB2, BTNL9, FAM174B, KRTAP1-5, P2RY8, NR0B2, SRGN, CD300LG, KCNN2, COL27A1, LIMK1, NSD2, SOAT1, TRPC3, PRLR, TMEM35A, GUCY1A2, ITGAX, MMP17, SCN2B, BHLHE22, FAM124B, TIPE2, STEAP2, MMP10, CAV1, CMA1, CD96, GAS2, ZP1, PRSS50, CACNA1I, SMPDL3A, KCND3, GDPD3, KCND2, ELOVL4, GRM7, FOXF2, CHRM3, KCNS3, ITGBL1, BAIAP2, DCX, DCSTAMP, YPEL1, LY96, PRR15L, REPS2, ATP13A4, GREM1, MGAT5B, CST6, SLC27A6, CAVIN1, KANK3, MILR1, CALCR, ALDH1A2, FANCC, CCL8, HS3ST5, GPR39, LRRFIP1, FGFR2, GPAM, IFT57, TIE1, CHRNA1, KIAA1328, WNT10B, PCYT1B, GBP4, ABHD6, OXT, TMEM178A, DGAT2, LNX1, RBP7, TAS1R1, AFF3, HIF1A, CAT, GPRC5A, CCDC71L, CD72, BAALC, SOD2, LRRC31, ESR2, IRX2, NPTX2, LEPR, SERPINA3, L1TD1, AFDN, S100A9, AFF2, RRAS, KCNK17, BMF, ACAP1, FERMT3, PHF21B, FXYD5, GAL3ST1, SCEL, PCDH12, ZNF366, ASB16, FCMR, TDO2, R3HDML, CHST11, QRFPR, KLHL6, TGFB3, MEI1, PRRG3, SPATA13, SUGCT, CLTRN, NR1D1, CCL24, DAND5, COL12A1, DLG2, GALNT18, KYNU, PLEK, ROR1, NXPE4, SLC6A13, NCF2, IRF4, ZBP1, KRT19, FZD5, SFRP1, GPC5, ROBO4, GRK5, PPP1R18, DOCK10, SMR3A, TRIM46, MT3, ADIRF, HTR2B, NOTCH4, FILIP1L, VMO1, ARHGAP44, ACBD4, SLC28A3, HTR4, CYBB, STK32B, LOX, SULT1C4, ARSD, TUBB4A, SRPRB, ADCY8, PCDHGB2, KHDRBS2, F13A1, SIGLEC7, LCE1A, KRTAP1-3, OASL, CD36, LIMCH1, GREB1, AFAP1L1, CD200R1, NOSTRIN, FOLR3, FAP, CEACAM8, PCOLCE, NPNT, PCDHAC1, SCN1B, CYP4B1, SLC1A3, LFNG, TRNP1, MYBPC3, EGFL7, ADAMTS14, SYNPO2L, TENT5B, RBP2, CALB2, LRCOL1, PADI2, QRICH2, PRSS2, OTULINL, BTBD3, TNFRSF18, ANXA3, SPNS3, AMPD2, BEND7, LRRC39, CYRIB, NIBAN3, ZNF585A, TREM2, CREB3L1, NKX2-1, STARD13, CD68, COCH, CDH19, CPVL, SEMA6B, PDE6A, STN1, SIM2, P2RX5, CCR3, CTNNBIP1, ANO1, SLAMF1, JUP, SLC1A4, TLR6, ITGA7, MPHOSPH8, IGF1R, IFI27, CXCL8, KCTD3, MOB1A, KIAA1217, GAPT, PGBD5, P2RY6, LYPD6, SERTAD4, CFAP92, ARAP2, CILP, CCR1, CLEC5A, KDR, SPINT2, ELF5, SLCO5A1, GPX8, SCARF1, PPFIA4, CMTM2, TSPAN13, ARRDC5, TCP11L2, RNF175, CFAP74, RHCE, CKMT2, KIF26A, NCALD, MAN2A1, TPPP3, MAP3K7CL, PGPEP1, GKN2, RHOH, PNOC, SLC30A2, TREML2, FHDC1, LRP4, RGS9BP, OR52K2, MAP4K1, PDGFB, RAB3IP, PLAAT5, PTX3, FBXO2, PROK2, SH2D4A, PDE1A, MED29, C5orf58, SH3GL2, KBTBD8, MBOAT2, SH2D4B, SLC6A4, CLEC7A, ADGRG6, GABRG2, ESPNL, IGF1, RADX, NDRG4, UPK1B, SNAI2, IL20RA, TSPEAR, IFITM1, PTGES, HSPB3, SLC44A3, ITLN1, VSNL1, IL2RA, TMEM86A, THSD1, TUBA3D, PARD6B, SLC2A5, SCG5, DPP6, MYRFL, JCAD, INAVA, HAPLN1, ZNF536, HSD17B14, ZNF235, LRRTM2, FOXD4, GPC4, RET, CDH3, VWCE, KRT40, DENND2A, TEK, LILRA2, GDF6, IRF6, RBP4, ROBO2, CHEK2, PCSK1N, HIP1, IL4, LHFPL3, ASPHD2, KIAA1586, IRS1, CACNA2D3, HEY1, LGR5, TRAF3IP3, WFS1, ARHGAP15, C19orf33, CT45A1, COLEC10, HOXC9, KCNH8, MAPRE2, WNT6, BDNF, KRT18, GPNMB, SSTR1, SLC37A1, SGSM1, C1S, TNFRSF19, TOX2, SIRT5, BNIPL, SDC4, SLC16A7, BSPRY, P2RX1, EEPD1, RGL4, NYX, PLCE1, FAXDC2, AMPD3, P2RY1, SCD5, DAPK2, PTGS1, CLIP3, KCNAB2, RPRM, ERBB3, MARVELD2, GRAMD2A, CA3, PXDNL, POU2AF1, AGTR1, WSCD1, DUOX1, CD1A, APLP2, GYPE, PCK1, SMOC2, ANKS1A, VSIG2, GIMAP8, FRZB, FZD8, TEDC1, DGKH, ELN, AZGP1, F2R, MFAP2, NCKAP5, TCERG1L, BTC, RARRES1, SHH, ALG1, LHX2, CLIC5, CACNG4, ZBED2, CTSK, TNFRSF10C, APOL3, DUSP6, S1PR5, PTPRZ1, FGFBP2, TNFRSF17, VWA3A, EFCC1, DCLK1, TTYH1, ARHGEF4, EXOC3L1, MECOM, GPER1, PPFIBP1, OTUD1, LY6H, CSDC2, CLEC14A, LRRC3B, CTSG, KCND1, AQP1, IGFL2, ITGA3, TLR1, GRM8, PLA2G7, MTHFD1L, CDKN2A, OSR2, PARD3, HABP2, SLC41A2, KLK8, MST1R, FAM107A, LRRC36, OR2H1, TMEM100, ZDHHC14, NPR1, IGFLR1, PLS1, TNXB, DIO3, PFKFB2, ANOS1, CDH4, GPR32, ALDH1A3, PDK1, CFI, MEIS1, SLC39A8, SERPINA6, PDGFD, KCNMB4, GGT6, UBASH3A, DHRS9, RALGDS, RAPGEF5, CCDC42, WWC1, EFHD1, FLT3, ADGRG3, LIM2, GPR183, FBLN1, PRKCE, SPSB4, PRMT8, KCNE5, DIPK1B, OSM, PAMR1, GIMAP7, MYOC, FGA, ACE2, SEMA7A, PDK4, SEMA3E, ADAMTSL3, LRP1, AIM2, ST6GALNAC5, ST6GALNAC3, FCRLA, SH3GL3, CXADR, UPP1, EVI2A, DENND3, EPAS1, PYCR1, GRAMD1B, STARD8, VSIG10, CYP3A5, ARHGEF10, SYNGR3, CAPN2, ARHGAP22, ANXA8L1, MMP12, MEOX1, SCAND3, CASP12, MASP1, TAL1, RAPGEF4, CDA, LRRC19, TNNC1, CEP85L, MELTF, GNG11, CNR1, AP1S3, VCAM1, FAM184A, AMPD1, RADIL, CYTL1, SEMA3G, DHRS2, NECTIN3, ADRA1A, FLT4, NCF1, SMCHD1, GDF15, SHANK3, SGCG, GM2A, DOCK9, SELENOW, ZNF135, CCL19, CCL11, CD8A, DCC, SYCP2L, NEDD9, CUL3, SDS, CKB, CCDC150, NFE2, FKBP1B, OVOL1, DNAH11, ADRA2A, COXFA4L3, PRKACB, PLAT, NPPA, COLEC11, RAC2, ITIH1, SLC26A9, PLAG1, RNF144B, MYZAP, OGFRL1, SEL1L, PLEKHA1, SLC25A45, GPR158, ANK1, FAM131C, ANO4, APOD, EMCN, CD27, SEMA3D, NPTX1, ZBTB32, SLITRK5, TRDMT1, PPL, MACROD2, ASPN, FOXP2, FBLIM1, DNAJB9, RUNX2, NXPH3, RCN3, RASGRF2, EPN2, FHL2, C12orf42, MS4A4A, PTPN14, TTYH3, DPYS, GLB1L3, SPIB, PHEX, AQP9, CD4, TMPRSS2, TNFRSF13C, FAM43B, LCE1C, TBX3, JAK3, OCLN, DOCK3, NNMT, EFNA1, NKAIN2, SPP1, MANEA, CRIP1, ALAS2, UBE2D1, HPGD, BASP1, CFB, SULT2B1, HRC, CATSPERT, AHNAK, BFSP1, ITGB2, FOXA2, CACNG1, SPAG4, EPB42, BLM, SELENBP1, CIMAP1C, CAMK1G, CHST13, CLC, PATJ, PTN, RAB17, RANBP17, PRDX4, CABCOCO1, TMEM167A, CDC14A, MTURN, PVALB, LRRC1, MSI2, TNIP3, CCL22, DMRT2, HYAL1, IFIT1, STAG3, CIART, TNFSF14, SEMA6A, KCNK3, AEN, KRT4, AR, PTPRF, BST2, NME1, CYP4Z1, SNX25, CDH10, CLMB, PDE1C, MNMIP1, NLRP7, RAMP3, POU5F1, EVI2B, AFAP1L2, CD3E, SALL4, ZNRF3, CYP3A7, OBSCN, SLCO2A1, ZNF385D, CHRM2, NRCAM, GSTM4, XKRX, FYB1, HTR3C, LMAN1, TMEM121B, HS3ST4, ANGPTL5, SMAD7, STEAP3, STC1, CFAP107, PLAUR, SOSTDC1, MAB21L4, CEMIP, ZNF469, CEACAM20, CCL7, CDH6, ZNF599, CYTH4, PLA2G2A, PCDHB9, CCN4, CD69, VGLL1, LY9, MDGA1, SSUH2, MS4A2, LPCAT2, TTLL7, CHRNA6, PRSS3, WDR31, MS4A6A, CD79B, PIM2, ZSWIM5, IL10, ERC1, CDO1, GPR78, SOX7, AJAP1, FREM3, KLF6, FAM161B, CAV3, PTGIS, GREM2, ACSL6, ENTREP2, ASTN1, FSTL5, LAMC3, SYNE1, PLA2G1B, COL13A1, TLR2, PRPH, PRKG1, IRX6, SH2D1B, GXYLT2, BMP6, KRT72, TTC39C, TTN, PLPPR4, CA2, ZNF365, BNC1, CORO1A, HIGD1B, LGALS4, SEMA3B, DSC3, CD37, CD164, SPRYD7, HS3ST2, WNT3A, RALGPS2, ANXA9, GIMAP6, RPP40, HTRA4, USP43, SLITRK3, SUSD3, CA5A, UNC13B, AJUBA, KIAA0408, JHY, ADH4, FXYD4, FGF10, NKPD1, VIPR2, HGD, CDH16, GCA, GRIA1, TBX2, C12orf60, SLAMF8, RALA, STARD5, CSNK2A1, DUSP2, UBE2QL1
